Gene lists read by software from the paper's tables and supplementary files (Rummagene). Names were converted to human gene symbols, whatever the organism studied; row order is not kept.

Genes (605): AKAP12 DSP EIF2S3 RDX HBD RPN1 KRT6A SUN1 DDX21 DDX24 ALB RPGRIP1L LEMD3 CS UBA1 AP2A1 CDC42 ATP5F1B TAF15 OR52N4 RPS8 HNRNPH1 RPL7 CKAP4 BPTF THBS1 GC COPB2 ITIH2 SYNM PPP1R12A CAMK2D HNRNPUL2 AFG2A THY1 RTN1 CAP1 ZNF503 XRCC5 PTBP1 SMG8 ITIH4 CCN1 FHL2 CCN2 ZNF142 EPRS1 CD59 CTSB DSG1 RUNDC1 HSPG2 LSM4 CPZ MFGE8 EIF2S1 PDIA5 S100A7 CALML5 NFRKB LASP1 SEC61B RPS14 MSC PRKCSH SRP14 COL18A1 P4HB PYGB IMMT HNRNPA1 DNM1L HNRNPA3 CDC20 RPS19 ENO1 SCUBE3 CDH6 EXOC5 RARS1 ABCF1 PAICS MSX2 VPREB1 PDIA3 CLTC IGFBP3 SEPTIN6 ERGIC1 MYO1C RALY TRIOBP PHGDH MVP SLIT1 MYO1B HNRNPK STARD9 ISLR2 RAC1 AP2B1 ZSCAN5B COL8A1 TRIM21 SERPINB6 ALK CLIC4 DHX9 ZBTB16 TNC LAMB2 SLC25A3 ARPC3 RPL15 AHSG MAP4 YWHAQ RHOC EIF2S2 DPYSL2 NDC80 AP2M1 PUS10 RPL30 STK3 DCXR AK1 TFEB ZMYND8 DEPDC5 PARP10 TUBA1A CTSZ H2AZ2 FAU CCT3 FLNA YBX1 HNRNPA2B1 MPRIP SFPQ METAP2 LRRC59 RBM15 HSP90AB1 NF2 EWSR1 HP1BP3 GK5 H1-5 CDC25A KRT17 KRT5 UBA52 YWHAG NEB RPL14 CSRP2 GSN MITF CAV1 ASS1 PIWIL4 TPM2 EIF5B PRKAR2B FABP5 RPS3A HNRNPL GTPBP4 NME9 IARS1 ELAVL1 PFKL RPL19 DIRAS2 ACTB RPL24 H2BC18 COL12A1 RPL34 VDAC1 HLA-A SF3B2 GRXCR2 TSLIG3A KRT2 PPIB HNRNPR KDM3B RBMX MYLK SNRPA SEPTIN1 PCDH11X TBL2 PSMC6 PRDX1 SYNCRIP DST FUS PIP5K1B TUBB4B SPRR1B FBN1 HSD17B4 AP4M1 ACO1 CST3 HSPA9 MIF TGM2 F2 RPL36AL MAP4K4 GPBP1L1 SERPINE2 ARPC5 ERH RPL17 RPL13 UACA RPS3 RPS20 ATL3 RAP1B ATP5F1C HYOU1 COL11A2 PRKAR2A APOA1 SNX18 TBC1D10C SERPINC1 FLG SNX9 ATAD3B SQSTM1 ASPH BOD1L1 CACNB2 FHL1 COG3 COPA UGDH G3BP1 FLG2 DDX17 PURA HNRNPAB RAB11A ARPC2 PSMD6 TUBA4A TMOD3 ANXA1 RPL23 TIMP3 RASGEF1A HSP90AA1 CAPZA2 HNRNPD FBLN2 TPM4 COL3A1 VCAN PCDHGC3 A2M PRSS23 ILF2 CIC COL6A1 PALLD FLNC CAT TUBB COL1A2 C3 QSOX1 BBX NOP58 TBX4 ARPC1B CAPZB ZNF880 LIMA1 RPS15A PARP1 KHDRBS1 RPS2 ACTN4 COL1A1 PHF10 ATIC EMILIN1 CAPZA1 KRT1 PSAP P4HA2 RPL10 S100A8 IDH1 TRIM38 HRNR SFI1 TGFBI SPATA7 HSPA8 RAB7A P4HA1 ECHS1 COL4A3 RPS16 WDR37 ILF3 MAP4K1 DNAJB7 LZTFL1 PSAT1 CRYAB DEK SERPINB4 PTX3 AMPD3 RPL12 MYL9 ALDOA KRT10 EDIL3 RPLP0 MYL6 BST1 DDX1 STOM CCDC18 CLU RPL10A ACADSB BLVRA SPIN3 HSPA4L RPL18 FBL LUZP1 RALGAPA1 SERPINB12 ACTA1 PLCH1 ERLIN2 GPR179 ATP5F1A MYH14 DBN1 XIAP RPL35 MATR3 PKM SEPTIN7 EIF4A1 RPL26 RPS9 TLN1 C8B GGCT KLF4 EPB42 YWHAE CRIP2 GANAB VIM CNN3 PPP1CA TGM3 GOLGA3 HSP90B1 KRT14 TEC CCT4 SUMO4 RBBP4 LMNB1 RPL6 CORO1C ARPC4 PSMA3 PCBP3 CAV2 PGM1 PPP1CB APOB LMNA COL14A1 DYNLL2 ADH5 JUP NUCLEOLIN XPO7 RPL8 MAP1B DERA EMD RAD51 AHCY FAM120A RPS25 CEP350 RSL1D1 KPRP SCYL2 RPL3 CASP14 CENPI NLRC3 GBE1 SHMT2 CCDC80 NQO1 DOCK9 RAB5C RPL7A F5 TTN MYO6 SYMPK ANXA5 RPS4X EHD3 HSPB1 LPIN3 DYNC1H1 FXR1 AP2A2 HNRNPU RBM46 GAPDH KTN1 HNRNPM APRT OLFML1 MYH10 DSTN HEATR6 SAFB KRT16 IQGAP1 DCD MYO1D ADK LGALS1 NAIP MYOF GNAI2 CLPX MACROH2A1 H1-4 HTRA1 SCGB2B2 KRT74 ACSM1 SLK DAPK3 PLEC HFM1 RPL4 CALR SF3B1 RPL29 TFG CCDC178 NT5E S100A9 GUCY2F ITIH3 ACTR2 LMO7 EEF1A1 ACY1 UNG PABPC3 CSTA DNAJC13 TRHDE KHNYN PGD SPTAN1 APOM LDHA KRT6B CCT8 HSPD1 DARS1 ACTG1 EHD2 KRT9 S100A10 STAT1 TARS1 RAB1A CDKL5 TUBB2A XRCC6 RPL23A TPI1 VDAC2 SERPINH1 NOP56 COL6A2 PFN1 ADAMTS12 FGB RUVBL2 RPL27A ZNF688 RPL22 ACTR3 SYNE2 DSC1 TMEM43 PIP DDX50 EEF1G DCN DDX5 RAN FLII MUC16 TASOR2 CFL1 ABI3BP HSPA5 RPS18 FBLN1 PYGL HNRNPH3 RPS5 CES4A PCSK2 SNRPB KRT78 PSMA6 LARP7 AHNAK LTF FLOT1 GLS LDHB RPL37A DDX3X SND1 RNH1 LRRTM2 RAI14 EML3 H2AC20 EEF2 MYH9 BCL11A PSMD1 CD44 CMAS TPM1 FN1 ACTN1 ARF3 DES BLTP3B WAC RPL9 RPS29 KIF5B ATRX TCIRG1 KRT13 HNRNPC PPIA VTN IGLL5 PFKP DLST SH3BGRL3 SPTBN1 CALD1 UGT1A9 UBTF DYNC1I2 ADCK1 LOX CTSD LMNB2 ANXA2 HAPLN1 VNN1 VCP POSTN COL6A3 ICA1L TXN MTDH ATP5PO C5 SERBP1 RPL11 BTNL8 SPRR2D PGK1
Column: jci-134-165140-s272.xlsx-Fig_7A-P8-IgG-IP-Gene_Symbol

Genes (1571): IDH1 PFKL TKT RAB8B MSN LRRFIP2 NDUFS1 RBMX METAP2 RANBP2 GANC VCL KRT9 TCAIM RPS23 CHI3L1 CDK5RAP1 CKAP5 NIBAN2 KRT7 HSP90AA1 PRKAR1A FUBP3 GRHPR NUP93 CCDC50 CYFIP1 ANGPTL4 EIF3B LUC7L2 ARL6IP5 GPR179 TUBA4A SARM1 TRA2B NEB CDH4 ATXN2 SIDT2 BCL11A EMILIN2 CPNE1 MATR3 YWHAH COPB1 PDLIM2 DDX21 SMARCC2 RCN3 CROCC LRRFIP1 ARCN1 ITGA11 ATP6V1C1 PRKACA MCL1 ABTB2 AHSG OR2T12 OSGIN1 BST1 HNRNPA2B1 PKM PGM1 GBE1 PCYOX1 LGALS1 CUX1 TUBB1 EIF4B TMTC1 F2 PCSK1N RPLP2 SRSF7 SLC4A1AP SPTAN1 RAC2 GADD45A SFPQ POSTN VPS13A ZC3HAV1 TRIOBP PKIB AHCY LACTB EHD1 CDK2 ATP6V1D KRT5 SMARCD2 NUMB RBM34 CAMK2D SFRP1 HMOX1 GPAA1 SLC25A5 COL6A2 HINT1 PURA EIF4A2 FHL1 ITPRID2 UPF2 ZNF638 SET BZW2 IGFBP7 MAT1A NCBP1 TUFM ANXA11 PSMA2 KRTCAP2 EXOC4 FARSB STXBP3 FABP5 SYNCRIP MAPK3 MAPRE2 DYNC1H1 DCN F5 FARSA NIT2 SEC24D LEMD2 RAI14 NOC4L TMEM109 LRP1 PSMB4 AIFM1 TMED9 ACTR3 PARP4 COL21A1 LMNB2 DPYSL4 MAP7D1 NUP160 UGGT2 NUDT21 ENO1 ARHGAP17 ADPGK AP2A1 TPM1 FLOT2 G3BP2 ARSA PRPF6 CCDC80 PSMD5 SCYL2 RPS7 RPL26L1 SMCHD1 LIN28A PPP1CA DNAJB4 THBS4 FBLN2 HTRA1 MYO1C PC SLC25A3 FRMPD4 CFL1 PURB PFN1 RPL32 MACROH2A2 CRYZ NUTF2 TMX3 PSMA7 KIF1A MAP1B MYH8 SYNE3 APPL1 GORAB ANKRD13A UROD CUL1 IGSF10 DNAI3 SEC22B HSPA8 SEC24A RPS29 ACTA2 LPP EEF1G DDX27 FLG2 PRKAA1 CIRSR GRIK2 SPATS2L CLSTN3 DAB2 PPP3CB PPP2CB MATN4 FCSK ADAMTSL4 RAD50 DNAJC13 SGCB TPM4 RALY SEC16A HSPG2 ABI3BP CALU RPL37A STIP1 NOC2L DDX18 C5 DHX15 FAM222B DNAJB11 CSRP1 RNH1 RHOA CCN1 PPA1 TOLLIP DNAH8 PABPC1 EIF4G2 IARS1 EWSR1 RPL27 ALDH9A1 PSAT1 CEP170 SNRNP40 GNAI2 PSMD8 PSMA3 ANGPTL2 CD44 WDR26 HEXB PYGB KHDRBS1 AHNAK FAM13A RTN3 COL15A1 APOA1 MGST2 RBP5 SEPTIN5 LTBP1 DYRK1A ITIH5 MYL6 ZNF688 ACSL3 P4HB ALDH7A1 TXNRD1 RGPD1 HADHB PGRMC2 KPRP SIX4 MON2 TRAK1 SNRNP35 SOD1 FERMT3 FAF2 ZNF609 DSN1 ARPC1B FAM168A CAND1 CNGA4 MAN2C1 PLEKHH2 OGA SOD3 FKBP10 GNMT GTF2I RNF40 RPL13 PELP1 RPN2 USP5 RAB1A EIF5B TRA2A SLC3A2 CHRNA3 TAF15 CTIF SMARCE1 PPIC FAM120C COL5A2 KIDINS220 BRI3 KRT2 CORO2B CACNG2 TNKS2 BCLAF1 HADHA RPL35 MOV10 PLRG1 POLR2B EIF3L CMAS MMP14 EEF1A1 TJP2 DDB1 YTHDC1 PZP NUP205 HCFC1 NAGK DLG1 CTNND1 RAN SUMO4 RPL38 EIF6 RAP1B PSMD7 LGALS3 AKAP11 HSPA13 LAMC1 MED15 PSMD6 RAB21 TANK PRDX5 PARP10 ARSB APMAP TOP1 BLVRA AHCYL1 RPS19 NOS2 VPS35 RRAS2 CORO1C RBM25 GREM1 NFE2L1 MYO1E TBC1D13 CD109 CLIP4 RCN1 SNAPC4 CAV1 PCBP1 KRT78 TNC RAB11A DNM2 NNT COL6A1 APC PRKCA PRRC2A DNM1L LOX SF3B2 HK1 GAA PSMD14 PHF10 UNC80 MAP3K2 HMGA1 EDIL3 ITGA8 RPL23A TNS3 COMT RBM15 ITPKB TBL1XR1 ACTB NCKAP1 EML2 THBS1 SLIT2 ABCC5 EPS15L1 HYOU1 PPP1R12C ALDOC GPR158 MTDH FTH1 SYNE1 TCP1 PDIA4 ALDH2 PTX3 SNX2 MSC GFPT2 PAK3 DCD HNRNPH3 ANXA5 RND3 DLST DNAH5 PSMD2 CSNK2A1 SUCLG2 YWHAZ NAV1 CALML3 HSPH1 ARF6 HSPA4 PLEC ENO2 PPP1R12A ADRA2B SPATA31D1 PSMC2 YWHAQ WDR5 FLG BANF1 HRNR KRT17 UBA1 GSN PGD HLA-E RPL36AL H2AZ2 KRT1 SERPINH1 NDRG2 NFRKB DDX54 TOMM20L AKR1B1 CAV2 RBM39 CHRNB2 G3BP1 LUC7L3 ANXA7 LTF C2CD2 COL1A2 ALDH18A1 SPTBN1 PAFAH1B2 TOP3B RPL9 TUBG1 DOP1B APOE AFF4 CYP1B1 LDHA SHANK1 RIPK1 PSMD3 ABL2 MAGED2 S100A13 SUN1 ATP6V1B2 ETF1 CCT5 PPIA SORBS2 ABLIM3 SFXN2 EIF3I SEC24C ATP6V0D1 FLII CUL4B SIPA1L1 MAP4K4 IPO5 FMR1 SNTB2 AGL PDCD6IP ARF4 RPL27A SERPINE2 PA2G4 COL1A1 ACTN1 RYR1 PDXK KLHDC4 MICAL1 ATP6V1H SYNE2 RPS27A SPECC1L CAPZA2 EMD SNX18 ARHGDIA ATL3 KRT10 MEMO1 PTGES3 HELZ RAPGEFL1 SKIC3 SVIL TPM2 RPS9 SAMD9 EDC3 ASAH1 ARHGEF11 MOGS SLC16A1 TFG IKBKE GFPT1 ERMP1 CDC16 HSPA6 BCL2L11 SMARCA5 SERPINE1 ELAVL1 TBC1D12 DSG1 PTPRG PSMD13 RPS3A SAR1A THRAP3 COL6A3 NLRP1 SMC1A UGGT1 CCT6A ACO1 PCF11 TMPO RPL7A ANXA2 EDC4 LMNB1 WASF2 PSMC6 TMEM43 P4HA2 NOP58 TTN PSMC4 NDUFS5 CALR LRCH3 EIF4A3 PRKAR2A PUM1 TJP1 FREM1 MPHOSPH10 PRPS2 SMAD1 CRTAP AAAS ATAD3B RPL31 OLFML1 SNRPD2 ZNF766 MZT2B SYNM RANBP9 RAB5C MRGPRF RPS24 TTK TRIM28 ENAH SEMA3B KAT6B SAMM50 YARS1 ZNF813 MYH10 SCARB2 POTEJ CPNE8 SURF4 DPM1 MYO1D SUGP2 NPM1 FRMD6 CDKN1A MYCBP2 RPS4X PKP1 CALML5 RNPS1 RPS18 NANS RPL4 TRIM25 JUP H1-5 SEPTIN7 TOP2B SFXN3 TXNDC5 ROCK2 AMOTL2 COL14A1 PGM3 RPL8 TWF2 BAG3 RRM2B HSPA9 GALNT12 CRIP2 LARS1 GPX4 FLNB FIP1L1 TRIO GTPBP1 IMPDH1 SH3BGRL3 GLS COL12A1 SNRPA LXN PIP P4HA1 NUP98 KTN1 TIMP1 PES1 ZFP36L1 PIKFYVE COL3A1 TUBA1A FRY ERLIN2 CEP250 PSMA1 PPIE CAPN1 PARN EHD2 ABTB3 DSTN EHD3 RAB8A GSDMD EIF5 FNDC3B FBLN1 NAGLU TOM1 SCAF11 OTUB1 GLUD1 PAWR CSDE1 HNRNPU IFIT3 ADAR SRSF6 XRN2 CCAR1 PML AFP PPP2R1A RPL18A ZFR ERCC6L2 RPS20 DARS1 CAPRIN1 TMOD3 CES3 NARS1 NIBAN1 HSF5 TUBB4B VDAC1 PPFIBP1 CCT4 NEK7 UTRN YWHAB RPS6 GDI2 ZNF346 ZHX1 HSPD1 KATNIP NUP107 XPNPEP1 STT3B PDLIM5 AARS1 HNRNPK TPM3 ACADVL TARDBP SMARCB1 PLCD3 TRIM21 ARPC4 PSMA4 EEF2 PLAA FLNC GALK1 GPI ARPC5L ATF7IP AP1G1 SNX30 SGCE RO60 CYB5R3 TDRD9 ILF3 RPL22 PUM2 STX16 RPSA DYNLRB2 AP2B1 IGFBP3 SLIT3 OSBPL10 TLN1 SRSF9 GIGYF2 RPGRIP1L LEMD3 NME7 EEF1D SEMA5B PLOD1 SMARCA4 YWHAE TBK1 MARCKS LDHB HNRNPAB IDH2 RPL35A G6PD CTSB MYOF GNAS ACTR1A GDF15 RAB2B TRRAP LYST TASOR2 RPS13 FARP1 PDLIM4 ALDH3A2 PSAP CD9 SMU1 CSPG4 STAT3 ALB FAM178B MAGOH RAB10 EIF3K SETBP1 SAFB PDIA5 GOT2 RSL1D1 RBL1 ACAA2 ROCK1 RECQL NPEPPS CLIC4 EHMT2 BORA KPNB1 HNRNPR TUBA1C FNIP2 RPL14 CCT3 TUBB PLS3 APBA3 APOBEC3F FGG CAPZA1 PABPN1 SAFB2 MYL9 PDX1 USP10 FHIP2B COL11A2 AP2S1 HSP90AB1 PDLIM7 RPS12 GOLGA4 RPL15 PPM1L RPL28 SERBP1 BAX ATP2A2 RNMT WARS1 GLUL CD63 MYO5A SNX9 RAB18 DDX5 FN1 DPF2 TRIM55 CLTC ANXA6 PCDH11X COL5A1 GSPT1 RANGAP1 KRT74 LONP2 SCAI PPP1R18 ALDH1L2 RAB7A DBN1 CTBP2 NEXN RPL21 PDIA6 SRRM1 FHL2 ELP3 EMP3 TNPO1 PRPF8 DENND5B RPL18 FERMT2 NUP153 RPL23 SLC25A4 KANSL1L ARHGAP31 KRABD3 ARPC1A TUBB6 TIMP3 ASS1 PDIA3 PEPD KIF2A SEC24B CBR3 CYCS LRRC59 KDM3B TGFBI ABI1 NME1 TGM2 MGST1 CAPG ATP5F1C RPL3 NLRP12 NUP133 DNAJB7 SND1 LMO7 C9orf153 NONO CARS1 FKBP9 TSLIG3A POLDIP3 EIF4E COL8A1 ADGB ARHGAP6 DAPK3 EFEMP2 MYO6 HNRNPC XRCC5 WDR18 CTNNA1 PLBD2 GNS RUVBL2 ZNF644 SMC1B MPRIP AZI2 RPL10A PLXDC2 PRKDC SLFN5 DYNLL2 PSMA6 EMILIN1 RPL30 MYO18A TMC8 MXRA5 HABP2 NCAPH UPF1 FGA PDCD6 VPS4A HDAC1 RCN2 RALA DDX39A TBL2 AMPD2 MLEC RPL10 PGLS AP2A2 HLA-B CAMSAP2 KRT14 CYP20A1 RAC3 IGF2BP2 HAPLN1 S100A10 SIPA1L3 C11orf24 CACNA2D1 DPYSL2 GATAD2B AZGP1 POLR1A SHMT2 NOC3L PSMB6 STOM GTPBP4 PITPNM3 PRDX1 ZNF148 ENGASE TUBB2A ADD3 SCUBE3 SYNPO LUZP1 DCLRE1C VTN SLC35F1 ADARB1 SRSF1 CASP14 PRRC2C TPP1 PEAK1 PBX3 PSIP1 SULT1C4 CRYAB ARL8A RIF1 SLC22A4 HSPA5 RPL5 UQCRC2 KLC1 NCLN RCSD1 MTNAP1 BLTP3A MYH9 MBNL1 SLC25A6 COL4A1 ATP5F1B TAGLN2 BRSK1 PPP1R9B NPLOC4 CTSZ MVP LAMB2 SELENBP1 RPS15 DOCK7 RAPH1 FAM20B CAPZB RIMS3 STEAP3 FRYL TAGLN BCR CTSD PLIN3 GIGYF1 MTA2 SF3B3 ANXA1 CAD NT5E MAP1A DHX9 COPA EIF2S2 EPS8 RNPEP SMARCA1 HNRNPUL1 NBEAL2 ACLY ACTL6A RBPMS KRT16 THY1 MTCH2 PSPC1 ARHGEF2 CD55 MAP4 SON SMAD2 DEK DHDH INF2 PAPSS2 DYNC1I2 B4GALT1 DES OGDH SEC13 GNL3 SLC25A11 HBD DHX30 TPI1 CLU LMLN FUS KIF26B VAT1 ISG15 RSU1 AP3B1 NUFIP2 MAP2K1 AKAP12 CANX MYLK KHDRBS3 ARPC3 LASP1 SUCLG1 SEC31A RPS5 SF3B1 FAM120A SRRM2 PPIB NLRC5 CHD2 HNRNPA1 LIMA1 SUMO1 UBAP2L HSPA2 SEC61A1 RAB34 GPBP1L1 PGK1 ATXN2L SERPINF1 EFTUD2 CRABP1 RBMS2 GSTO1 CDC50A AHR BRIX1 RPS3 KANK2 RPL11 BGN DDX17 PRSS1 EBNA1BP2 PCK1 MXRA8 ADK KPNA4 DNAJB6 GJA1 HP1BP3 ZNF469 ATP6V1A HNRNPA0 SERPINB6 API5 MFF TALDO1 HSPB8 PPP1CB RPS16 NQO1 CGNL1 AP2M1 ZNF880 TBC1D10C TLN2 KARS1 ETHE1 CCT2 FXR1 HNRNPL HSP90B1 PPP1R13L SERPINC1 MAGED1 HNRNPH2 GPX1 MDH1 PRKCSH STAT1 ILF2 ACSM2B DDX24 CEBPZ BTBD10 AHNAK2 CAPN2 MAP3K19 SHC1 HBE1 ALDOA COL24A1 SYPL1 TMCO1 DDX3X RPS15A CAPN13 UTP18 PRDX6 CENPV LARP1 SLTM GSK3B SEPTIN11 PFN2 ARPC2 NMT1 PSMC5 ITIH3 ATIC GNL1 TEX101 FBL TWF1 TIAL1 PAICS ATR ASCC2 GAPVD1 MYADM AK1 ALPK2 ATP5MK CPZ SNRNP200 COPE ACAD10 PPME1 ADH5 PHB2 IMPDH2 CADM4 AGGF1 PEBP1 PYGL DNAJB1 ATP5PB RPL29 TPR GSTM3 LRRC40 PTBP1 CMPK1 HNRNPF RAE1 WEE2 TFEB PRPF19 IMMT SUSD2 H2AC21 MGST3 UBTF MDH2 H2BC21 SEMA3C DKC1 CTSA RPL17 RPL6 COL18A1 STAU1 RARS1 GRIK5 ASCC3 ABLIM1 PSMD12 CD151 HNRNPD HNRNPA3 U2AF2 ACTR2 MTREX PGAM5 MYBBP1A GSTP1 PARVB SUN2 ECHDC1 H2BC18 SERPINF2 SULT1E1 SNRPB CEBPE FLOT1 RPL24 HSPB1 EFHD2 FGB HPX UBE2M ERH MIF SEPTIN9 SMTN DSP PARP1 GANAB RPF2 DNAJC27 C10orf67 A2M CES4A ACTG1 TOR1AIP1 LIMS1 RBBP4 SCAF1 SETDB1 PHGDH DCXR ACTN4 DNMT1 PSMD1 RPS8 ITPR3 ITGB1 UACA COPG1 SCCPDH CTTN ZNF500 DSPP NFATC2 VPS26A MACF1 CD81 KPNA1 LOXL1 EIF2A HSD17B12 NRCAM CSNK1A1 GNB1 YBX1 COPB2 KHSRP PUS10 XRCC6 ITGA2 GAK RPS10 TCOF1 LGALS8 RPL12 SEC23A PFKP NIPSNAP3A RBM6 PABPC4 FAT1 SMARCA2 RBMS3 DNAJC7 IQGAP1 DHX36 GLG1 EPB41L2 RPS11 STXBP5 DNAJA1 CP IKBIP RPL13A DSG2 SERPINB1 ADPRH MAP2 AVPR1A LMNA SPTB EIF2AK2 CNDP2 ATP2B2 MFGE8 NUCLEOLIN PRELP SP8 GUCY2F PSME1 UQCRC1 HDLBP DDX1 FSCN1 ITIH2 CDH1 HEATR1 TRIP4 EIF2S3 KIF5B PSMC1 PDGFRA IGLL5 VIM CCT8 PRDX4 VDAC2 EIF2S1 PTPN13 EZR ADCY7 LGALS9C RAP1A AMN ETFA GNL2 SF3B4 ADD1 GEMIN5 PRDX2 HNRNPH1 BAZ1B FASN SEC61B DDX6 MYH14 CKAP4 CLIC1 CKM ANKFY1 TECR MAPK8IP1 BRAT1 GNE SCRN1 PRSS23 TOM1L2 ZNF326 RPN1 MITF MGAM CTNNB1 NDUFAF7 DUSP1 CNP PLOD2 SH3GLB1 ADAMTSL1 MYO1B EIF4G1 FGF2 PSMB3 EIF4A1 ARID1A AHCTF1 TUBGCP3 HNRNPUL2 UGDH TSLIG3B DDX23 APRT TBL3 PUF60 SYN1 TUBGCP2 STRAP MAPK14 FLNA DCTN1 VPS45 HEBP1 AKR1C1 PDE12 C8orf58 RPL19 GAPDH CAP1 CDH13 MAPK1 H1-4 OBSCN VCP CALD1 BIN2 NPTN CHCHD3 RPL34 SRPRB H2AC20 PSMA5 CSTB GLB1 CDC42BPB PSMC3 ATP5F1A MRC2 PRKRA CDC27 HSPE1 SQSTM1 TARS1 NDUFA8 DMBT1 ASPH SNRPD3 SERPINA11 DCAF7 LSM14A PRR14L RECK PPP6C RHCE RUVBL1 DST MMP24 PLXNB3 RPS14 PSMB1 SF3A1 CAPNS1 MACROH2A1 MTSS1 CNOT12 HGS APOL2 CCN2 TGFB1 RPLP0 PSMD11 HNRNPM FBXW10B TRAM1 RTN4 VCAN WDR36 MUC16 NOP56 PIP4K2A NOXO1 PKD2L2 CNN3 WDR1 KRT6A ATP1A2 SART3 RBMS1 INPP5K SNRPD1 RPS2 TMX4 SERPINB8 C1QC BRD9 PLEK NEK5 ASL CCDC39 TP53BP1 EPRS1 HUWE1 XPO1 PALLD KIF14 MOB4 CDC5L TCIRG1 GNB2 NHERF4 PTGR1 ARF3 FXR2 KNDC1 USO1 RPS25 RPS21 RPL7 RBL2 USP45 CAT RBM4 CCT7 CD59 NFIX TXN LRRC7 NECAB2 NUMA1 FBN1 ATP5PO C3 ILK
Column: jci-134-165140-s272.xlsx-Fig_7A-P8-antiATR-IP1-Gene_Symbol

Genes (1564): SRC TOP2B VCL APOBEC3F GRHPR KPNA3 HDLBP LMAN1 CSMD3 SRSF9 ALPK2 CYP1B1 DMBX1 ANXA6 DDX49 DROSHA OSBP SPTAN1 PPME1 AP2A2 ACO2 FXR2 MKRN1 SRSF8 MYO1B SUMO4 TIMP3 ATF7IP DDX31 NT5E LASP1 RSL1D1 PTPRF SAMM50 GANAB PLS3 PSMC5 ZFP36L1 MYCBP2 FKBP15 PARN GADD45A ATP6V1B2 TOR4A URB1 ARL8A PTBP1 PSMC1 XPO5 SHMT2 TUFM ARHGEF37 PGRMC2 HSPA8 RPS15A TAGLN2 MYH10 APRT AZI2 PIK3C2B HMGA1 PSMB1 LMNB2 PEPD RFTN1 PYGB AMOT RECQL NUMA1 ERCC6L2 MYO1E RARS1 SF3A1 RPS27A EDIL3 THBS1 PANK1 TCF7L1 ANXA7 RBBP6 EEF1A1 MYO10 WDR1 RADIL TMEM11 COPB1 SEC16A MBNL1 ARPC5 GSTP1 COL1A2 CEP170 TNIP2 GPR179 PRPF6 MYL6 RANBP2 PRKRA CAPRIN1 RPS4X FREM1 SRP14 SYNE3 HNRNPK DNAJB1 PA2G4 IGFBP3 F5 PRRC2A DRC2 EIF4A3 ZFP91 ARF3 MTA2 SLC9A1 PARP4 TUBGCP4 TFG TRIP4 NEK7 HSPD1 GIGYF1 CTNNB1 BLMH SND1 HNRNPF GJA1 NOP56 RPS20 AJUBA CLINT1 KIF5B SLC16A3 PLEK RCN2 KRT78 PPP1CB FRYL ZNF880 PSMB6 POLDIP3 PLCH1 HNRNPR DARS1 SHANK1 MYO1D HSPG2 U2SURP H2AZ2 ASS1 RPN1 RPS14 RUVBL2 PSMD6 CSPG4 ASB7 SYNE1 VPS35 ZC3HAV1 CCT2 MAT2A ZNF784 LRCH3 SACK1H GPD2 COL11A1 COPA EPHA5 CPNE1 RSU1 HAPLN1 ATP6V1D PRKAA1 GREM1 CSRP2 PRKAG2 ATP5MF BUB3 CALU MAPDA PHB2 ABI1 SF3B2 ESR2 RPS24 EIF3A FHIP1B MYH13 SCYL2 AP2M1 GSN SPATS2L BAG6 PLEC MEMO1 HNRNPA2B1 DZIP3 CCT3 HTRA1 H1-4 ATP5F1C NCKAP1 TJP1 CTSK IGFBP2 ABLIM3 CSRP1 AKR1B1 TRA2B PSMA1 DHDH PKIB PUS7 DUSP1 FAM120C HAL PKDREJ NUFIP2 EPHX1 CCT7 ABCF1 ATP9A SMC3 SMCHD1 ARHGEF2 DDX27 CLIC1 PKP1 GAGE6 COMT SAXO4 CLEC11A PCDHA7 BLTP1 KRTCAP2 TOPBP1 DHX15 PSMB2 SEC13 TXNDC5 FAF2 STOM MYADM RAB11A SETD2 TCIRG1 LIMS1 PGD VIM CKAP5 UGGT1 RAI14 PSMD5 IK RNH1 RBM15 RPS27 SF3B4 FXR1 HLA-B H1-5 MAP1S HNRNPL SMTN TLN1 TMPO HSPA6 PSMA4 TWF1 NOL8 CNPY2 FLII VDAC1 SEC24D DAB2 PPP2CB KHSRP SOD3 PPP1R9B IFT172 COL6A3 GDI2 CTNND1 FARSA FBXL4 PAWR ADAMTS1 SFXN3 MAML3 POTEF CRNKL1 PSMA3 RAD54L2 ADAMTS13 PRKDC SMARCA1 FSCN1 HSPB1 EIF2S1 TGFBI PIP5K1B RPS10 SAFB2 TSLIG3A ALDOC LACTB EWSR1 POLR2B ADK PKP4 KPNB1 NOP58 DDX39A CTBP1 SNTB2 FRY S100A8 PRPF40A MON2 LTBP1 PARVB PCK1 CD55 TCHP MTHFD1 BLVRA EMD TBK1 KRT5 RPL18 PSMD3 LDHA PLEKHH2 ARSB SEC31A COL9A1 RPS8 GNAI2 ZHX1 PPIA SNRNP200 GORASP2 TRIM28 HSPA13 ATR NANS RPL10 RPL23 ADAMTSL1 ZNF609 TGFB1 IDH1 KRT17 NPEPL1 TRIO IPO5 GATAD2A CD44 KRT16 GTF2I SEPTIN5 MFGE8 LIMA1 SUMF2 PCYOX1 PNCK PSAP DKC1 MYBBP1A TUBB6 TUBB2A RIF1 SERPINE2 TNPO1 GPI GEMIN4 FHL2 RPL29 PPP1R12C SART1 RPL15 ACAA2 CYCS BAG3 MYOM3 CTIF GBP5 A1BG QTMAN PCDH11X PLBD2 PSMC6 DPP4 HNRNPA1 A2M CCT8 TECR BCLAF1 VCP RPL37A SCARB2 NIBAN2 RPS11 EPHA2 USP19 MAP1A HNRNPA3 CCN2 LRP1 HBD USP6NL RAB2A RIOK2 RCN3 PSMA5 TMEM109 ACTL6A MRGPRF ATL3 SVEP1 ITPRID2 KRT1 EEF1G PFN1 H2AC20 AHSG RPL35A RPL14 PHF10 PRRC2B NUP98 RBM39 MDH2 ISG15 ITIH2 PKD2L2 PELP1 MSI2 MVP PDCD6 CRYZL1 FARP1 HLA-A AFP USP5 NOC4L CADM4 MCTP1 EEF2 MYOF CASP2 RIMS3 TUBGCP2 RPL3 PRPF19 DSG1 CTNNA1 LRRC59 PLAA CDC42BPB MYO6 CRTAP HNRNPC IQUB GNAS TALDO1 TRA2A ILK ITIH3 EIF4A1 RAB11FIP5 HEXB ACAT2 PDCD6IP ILF3 EIF2A CDH13 PSMD1 PCDHB12 PABPC4 FAR2 TPI1 RPS13 TRPC5 ATP6AP1 SNRPA1 CAPZA1 PRP4K CBR3 PRKAR2A HNRNPH1 PRPF31 ATXN2 DYNC1LI2 FBL MDH1 DLST RPS7 RPS18 NPEPPS KRT74 DST ITGAV CFL1 KCTD3 EIF2S2 PSMC4 FAM170A COL5A3 ACTB KTN1 CNTN1 ACSM2A RPRML MAGOH KPNA1 HSD17B12 DNAJB4 PIGS LARS1 NCBP2 MFF STAT1 LRRC30 LUC7L2 PBX3 PLOD1 RTN3 NPLOC4 BLVRB FMNL2 INPP5K PRPS1 EIF3B ADAMTS9 CEBPE KNDC1 CALD1 CARM1 IFITM2 RAC1 ART5 SP100 ACLY DSC1 MAGED1 SEPTIN11 DSP FILIP1L HRNR RNMT SNX9 DLG1 PKM TUBA4A NOC3L NID1 RRP12 RPL38 PEAK1 TMBIM1 TARS1 TAF15 KRT6A GOLIM4 DGKA TXNRD1 SERINC1 SLC25A3 CD9 SLC25A11 PAK3 HNRNPUL1 LUZP1 NAGK IQGAP1 LRP10 PLXND1 DDX17 PARP10 U2AF2 LIMCH1 PPFIBP1 DHX30 PAPSS2 GLUD1 ARL3 SEPTIN10 ZC3H7B EIF6 BROX SRP68 WDFY1 ATP2A3 SQSTM1 SNRPA RAB32 XRCC6 RBP5 RPS25 ITPR3 ACIN1 POSTN YWHAQ PDLIM5 NOXA1 TOP1 DOCK7 DCD TGM2 ARPC5L TSLIG3B CTSB USO1 GPBP1L1 HP1BP3 STAU1 AZGP1 LPP ACADVL CAMSAP1 MYLK RDX AK1 FOXA2 NCBP1 RPS16 NUP155 PFKP RPS15 SRSF7 HADHB SORBS2 NUP205 RAN YWHAB SMARCA5 RAB7A UGGT2 P4HA2 GNS RBM25 GPX1 RAD23B EFEMP2 RTN4 CDC42 LOX RPS9 IGSF10 ATP6V0A1 KANSL3 GBA2 CSNK1A1 PRDX1 STAT2 YWHAZ FLNA RPL13A EIF5B G6PD FGG RPL35 GNB2 AP1G1 RALY UQCRC2 PRSS23 EPDR1 DGKI FBLN2 FGA LRRC7 AHNAK FERMT2 MPRIP WDR18 S100A13 MCM3AP PFKL ADAMTS5 PCMT1 TNS3 CKAP4 G3BP2 RASD1 TDRD3 PSMD11 COL1A1 PML LONP1 RPS23 SUSD2 NUP93 SS18 RAB34 ALDH6A1 PPA1 COL5A2 RPL24 GMPR FAM120A CSTB RPS3 CSNK2A2 NQO1 PRELP LMAN2 MACROH2A2 CLTC XPNPEP1 SGIP1 HSPB8 RPL23A ERMN ACTN4 PGK1 CCT6A SERPINF2 TANK DPF2 BGN P4HA1 COPS5 GOT2 FLOT1 SYNCRIP BANF1 GANC RPL10A MLEC RBMS2 PDLIM4 BPTF NDUFS5 RPLP2 FBN1 RAPH1 MAPKAPK2 RPL27 DRD1 UACA CNOT1 IGFBP7 PDE1C EIF3CL RPF2 CHTF18 FMR1 STEAP3 ATF7IP2 SYNPO2 DDX1 BST1 ABLIM1 CENPV RPL22 CGNL1 SEC61B NFIX KLC1 SAR1A PEBP1 PPIE GSTO1 LCT CHD2 CD109 KARS1 ELP3 HNRNPUL2 UBE3B DGKZ HGF CHD6 MGST2 GPX4 ATIC PRDX6 SEC24B GNL2 ARHGDIA ERH BAZ1B HLA-C HNRNPU C6 FGB HSPA5 KRT19 EXOC4 TAGLN ENGASE OPA1 REV3L FBLN1 COL6A2 RBMS1 NPTN ACTA2 CD59 HUWE1 CNOT12 F2 GIT1 TUBB3 MTSS1 NUP133 PIP4K2A BPGM UBE2D3 SNRPD3 SLTM RPL18A NONO CLU ATP1A1 ARHGEF15 DCN SMARCB1 AHNAK2 TRIL VDAC2 UBE2N ASXL2 SERPINC1 KDM3B FAM120B NCAPH ANXA1 RANGAP1 EIF2S3 NUP153 CPN1 EBNA1BP2 NPM1 HGS RPL31 THBS3 TOM1 SLC39A7 FUS PDZD2 AARS1 EIF4A2 AP3B1 DBN1 AP2B1 DHX9 UBE2M TUBA1A SYNM TBL1XR1 DSTN OTUB1 CASP14 IGLL5 EZR PRSS1 GPR158 ASNS MACF1 DNAJB11 ZNF496 SCARA3 SEC24A HORMAD1 S100A10 FN1 TMEM43 NBEAL1 IARS1 G3BP1 PDIA3 KRT9 RPS19 DES MYO18A SLC27A1 SURF4 GIGYF2 VTN FAM50A ZNF326 GNL3 TSKU ACTR3 COPG1 FAM90A13 ITGA8 PSMA6 COLEC12 B4GALT1 ANXA2 CAMK2D ARCN1 RPL7A SEC24C CRIP2 CIRSR DDX3X SNRPB OLFML1 SEPTIN7 HNRNPM PGLS YWHAH NEXN CCT5 UGDH KPNA4 CYB5R3 SOD1 SNRPD2 FASN OGDHL PPIB RRAS ZNF155 TP53BP1 NF2 ARPC1A ALDH3A2 ASCC2 MAP3K2 CANX RPL19 DYNLL1 SRRM2 RANBP9 SHMT1 COL27A1 SERPINA3 RBBP4 PSMD12 VAT1 LMNA DCXR ACOT9 RPL21 LMO7 HADHA SCUBE3 FLG2 CCDC80 TCOF1 SCAF1 OBSCN PSMD7 GOLGA4 MYO5A CCT4 WRNIP1 ITIH5 POLR2A DPP7 CAP1 SEC61A1 MXRA5 MIF DEK ITGA11 DECR1 AKAP11 PSIP1 PPP1CA APOE DDRGK1 CSTA ABCE1 CAPNS1 TTN TWF2 SEC23A NLRP1 FKBP9 MAP1B SNX14 THY1 SMAD2 LIN28A ADPRH TPM2 AGGF1 WDR82 RPS29 PPP1R13L PALLD CTSZ ADD3 PSMD13 MAP7D1 MZT2B LRRC47 ATG5 TARDBP RPL13 APOB INF2 ZNF782 RNPS1 MYO1G FAM222B TRIM21 EIF4G2 SCLT1 RPGRIP1L CD63 CALML5 MACROH2A1 NDC80 BTBD10 CHRFAM7A ARHGAP1 LDHB CDC42BPG SYCP3 FGF2 PARP1 RPL32 ALB TIMP1 XRN2 ABCC5 FCGBP RPL7 PLRG1 AP2S1 SVIL CACNG2 EPB41L2 ESYT2 VPS45 PABPC1 RPL5 GAA TCP1 ISLR2 PLCD3 LOXL2 ANGPTL4 RHOA CFL2 GBE1 VPS4B RPL11 RAPGEFL1 TKT UQCRC1 PSMA8 SF3B1 PURB ENPP2 PZP LTN1 UQCRQ RPL17 COPE SERPINH1 AP3M1 EML2 PGM3 RPN2 LUC7L3 EIF3K RPS3A CENPE ACO1 PRAME LSM14A ATAD3B ATXN2L GLS ATP5F1A GDF15 SERPINE1 KIF1B DDX6 CUL3 ARF6 TNFAIP6 ARL6IP5 DNMT1 BHMT2 COL12A1 MAPK8IP1 PABPN1 NIBAN1 ARF4 YTHDC2 THRAP3 MYH9 PRDX2 CAPN1 HNRNPD MFAP2 KHDRBS3 PYGL LAMC2 SF3B3 COL8A1 COL5A1 AKR1A1 PDIA5 C10orf67 GLB1 INPP5J CRYAB RBMS3 CRYZ ALDH1L2 CYFIP1 NME7 AP3D1 CAPZB HSPA9 SEC22B GCH1 UBA1 CPNE2 DDB1 RBM6 HSP90AA1 PDLIM7 TBCD PKD1 OGT RPS2 SRSF1 RASA3 SFPQ EIF4G1 VPS26A PDIA4 PTX3 TUBB EHD1 HNRNPH3 GC XIRP1 FLOT2 UTRN ANXA5 LGALS3 COL3A1 GMPPB ADARB1 VCAN SMU1 R3HDM2 NDUFAF4 NEGR1 NMBR SUN2 TMEM236 PRRC2C SMARCA2 NAV1 RPL9 EFTUD2 GARIN3 TOLLIP SLC3A2 CLIC4 PPP1R12A HNRNPA0 LMNB1 APC MITF DNAJC13 PDIA6 MAP4 TMED9 RNASE12 ARSA SERPINF1 EIF4G3 RPL12 RPL34 SELENBP1 FNDC3B ADRA2B KIF2A WASF2 EMILIN1 PUM1 AMOTL1 WARS1 CKM LRRFIP2 ACTR2 UPF1 DNM1L NCLN LAMB2 COPB2 XPO1 APOA1 RALA CDK2 RAB8B TMOD3 MGST1 IMPDH2 GSK3B ECHDC1 CCN1 BZW2 RAB5A LTBP2 SNRPD1 MYH14 PUF60 GAPDH CHD4 PRPF8 SRRM1 SPECC1L ERGIC1 RBL2 NME1 TRIOBP HSPA4 BFSP1 EIF3L TMTC1 SMARCD2 SPARC PSMC2 DOCK11 APOBEC3C DNAJA1 CSDE1 SERBP1 SRSF6 SYPL1 EEF1D HSPA2 ELAVL1 YBX1 BASP1 TMX4 KIAA1614 PEX1 MYL9 PHIP TRIM25 SPAG9 TPM1 PGAM5 COL15A1 PURA CDKN1A MUC16 ARPC3 RECK DPM1 SUN1 JUP MECP2 LONP2 FAT1 ATP6V1A YWHAE COL18A1 SIGLEC12 TOP3B ZNF483 COL6A1 EIF3I JDP2 RPS12 FIP1L1 AHCY OGDH METAP2 DHX36 ZNF264 MAPK3 DDX23 EIF4B PSMD14 RPS5 POTEJ ARHGAP19 ITIH1 PSMB4 EIF4E TBC1D12 UBQLN1 ABI3BP KCTD20 ADH5 BRD9 CDC14A RPL8 LIG3 TPR EIF5 ENO1 SCN3A SMARCC1 MAFF PPP3CC PCDHAC2 EIF2AK2 CLIP1 TUBG1 SUMO1 DNAJB6 PES1 HSP90B1 TXN PSMD8 LEMD2 GFPT2 RBM10 UTP18 DNAH14 HLCS TUBB4B KRT14 BSN FARSB RAB1A CPZ TEX101 FDXR PTGR1 SFXN2 ITPR1 NHSL3 IFI16 CTTN ILF2 DVL1 KANSL1L GPRC5A BRIX1 SEMA5B ATP5PO NDUFS8 HDAC1 DPYSL2 ANXA11 UBTF MAP2K1 ZBTB39 PFN2 TPP1 DCTN1 RPL36AL RPS6 PLIN3 P4HB RIPK1 CDC23 RPL30 CAT PGM1 FTSJ3 DYNC1H1 MARK2 MOGS HLA-DQB2 NSF PRDX5 MSN SET RPL26 PRKAR1A NOS2 COL14A1 ALOXE3 H2BC21 HNRNPH2 SUCLG1 NUP160 ALDOA MAPRE2 UBAP2L RHOG UBE3C CHCHD3 HMOX1 CACNA2D1 XRCC5 GLUL PPIP5K2 DYNC1I2 TOM1L2 STRAP TULP4 STAT3 NARS1 PHGDH AHR SMARCC2 MAPK1 ARID1A KPRP RAP1B SULT1E1 FLNB GPC1 HACL2 HSP90AB1 CMAS WDR77 FAM50B TPM3 ARPC2 UNC80 LGALS1 PSMC3 DDOST ACSL3 NDUFS1 EHD3 HELZ CAND1 GFPT1 CD81 KRT2 GULP1 LARP1 TSPYL1 VASP RAC2 MYO1C ATP5F1B AP2A1 S100A16 FUBP3 TPM4 MPHOSPH10 RPL6 KHDRBS1 PPP2R1A CROCC SNRNP40 THRA NUP107 ACBD3 EDC4 ITGB1 SNX18 CORO1C DUSP3 TBL2 RAD21L1 DNM2 RPSA CAV1 RIOK3 CALR EHD2 SNTB1 KRT79 ATP6V0D1 ANK1 SEPTIN9 IGF2BP2 FRMD6 ZFR ACTN1 GADD45B CACNA1H STAT6 TAF1L TJP2 UROD FLNC EMP3 PIP ZNF207 TEX10 SAFB SPTBN1 NLRP12 GAR1 PRDX4 CAPN2 ARPC4 CAPZA2 LRPPRC NAGLU PPP2R2A RBM4 RPLP0 RPL4 MATR3 SLC25A4 HK1 GEM TNC NUP43 SYNPO ATP2B2 FHL1 SON IMMT SPTLC3 PPP1R18 DDX5 PIGO PRKACA AKAP7 GSTM3 SULT1C4 DDX24 LOXL1 SLC25A6 RAB13 AP3S1 EFHD2 AMOTL2 GALK1 RBMX PRPF38A ABCF2 EIF2B3 TTC13 RPL27A SLC35F1 DNAJC7 MRC2 SGCE NUCLEOLIN PARP15 FTL PHB1 TUBB1 MOV10 SIPA1 PCBP1 MESP1 MARCKS CTSD TRPC6 ARPC1B FLG ZEB1 CREBRF AKR1C1 PRKCSH C3 ATRX TUBGCP3 DDX21 PTGES3 FERMT3 PSMD2 PSAT1 GNB1 KRT10 MTDH HSPH1 C5 FRMPD4 USP10 PLOD2 ANPEP FABP5
Column: jci-134-165140-s272.xlsx-Fig_7A-P8-antiATR-IP2-Gene_Symbol

Paper: PMC10940101 (part 2 of 3)
